Gene lists read by software from the paper's tables and supplementary files (Rummagene). Names were converted to human gene symbols, whatever the organism studied; row order is not kept.

Genes (19): AZU1 CCL7 CDCP1 CSF1 CTSD CTSZ IL6 MMP9 MPO PGLYRP1 PLAUR PON3 PRTN3 RARRES2 TFRC TNFRSF11B TNFRSF1A TNFSF11 TNFSF12
Column: 13075_2025_Article_3699.nxml-Table_2-Unnamed_0

Genes (9): ALPL BGLAP BMP2 CCL2 COL1A1 IL6 MMP13 SPP1 TNFRSF11B
Column: 13075_2025_3699_MOESM1_ESM.docx-0-Gene

Genes (47): AXIN1 AZU1 CASP8 CCL20 CCL3 CCL7 CD163 CDCP1 CHIT1 CPB1 CSF1 CTSD CTSZ CXCL8 CXCL9 DLK1 FABP4 FGF23 GDF15 HGF IGFBP7 IL13 IL2RA IL6 ITGB2 KITLG MMP1 MMP9 MPO OSM PGLYRP1 PLAUR PON3 PRTN3 RARRES2 RETN STAMBP SULT1A1 TF TIMP4 TNFRSF11B TNFRSF1A TNFRSF1B TNFSF11 TNFSF12 TNFSF14 VEGFA
Column: 13075_2025_3699_MOESM3_ESM.docx-0-Persistent_vs_non-persistent

Paper: PMC12777456
